Gene lists read by software from the paper's tables and supplementary files (Rummagene). Names were converted to human gene symbols, whatever the organism studied; row order is not kept.

Genes (7): ATP5PF F2 F3 F5 F7 F8 F9
Column: gels-12-00051.nxml-Table_2-F_Code; gels-12-00051.nxml-Table_3-F_Code

Paper: PMC12840927
